Gene lists read by software from the paper's tables and supplementary files (Rummagene). Names were converted to human gene symbols, whatever the organism studied; row order is not kept.

Genes (1467): P2RY6, ATXN7L2, PPM1H, CCDC77, CNTN4, SMTNL2, CLIC4, CRISPLD2, CEP170B, MITD1, ZNF44, SPRY4, LRRC59, ZNRF3, SOX6, CYB5R5, CHD7, PAFAH1B2, GTF2E1, TPRN, UTP14A, LRIG2, SLC30A1, MRPS31, FITM2, DNMT3A, DUSP11, TENT4A, HSPA1A, SEMA5A, WDCP, TMEM266, ATF6, ERO1A, B4GALT1, GOLPH3L, RAI14, CNPPD1, ZBED4, CAPN15, URB2, TBX1, ZNF678, ABLIM2, UCP2, TRIM8, ARFIP1, DGCR8, CBLN4, PGAM1, ATP7A, MGAT4A, YIPF7, AGFG1, PDE4D, JMJD1C, TADA2B, BRD8, PCDH18, TRIQK, CCDC126, DNAJC3, IGF1R, HEATR3, SPTSSA, HMGCS1, MPND, DIS3, GID4, SREK1IP1, CIRSR, TOP3A, SEC14L5, BCL7A, ABHD5, GLT8D1, CCDC121, SYNJ2, UBE2E2, SNX18, PRICKLE3, HIVEP2, KCNJ12, EIF4E, SIMC1, ST7, PCGF1, P2RY2, CYP39A1, ZNF543, MTA2, POMGNT2, TMEM248, TXLNB, RRAD, ANKFY1, ORC2, GMPS, TMEM167A, MERTK, CTDP1, AKIRIN1, FGFR1OP2, BMX, LRRTM3, RIPK3, IPO8, ASB6, PIERCE2, PLA2G6, PPIL4, SPSB1, AAK1, RPS6KA2, ADCK2, EYA3, RPTOR, C2CD2L, BCL2L2, WBP11, SLC10A3, PUS7, ENKD1, TMEM69, ANKRD27, PLIN4, SCHIP1, SORBS3, RNF19A, ZNF24, CPOX, PITPNC1, CERS6, GPC4, ASXL1, PSMC5, PSKH1, SLC44A2, PPARGC1B, SP4, DUSP7, LRIG3, PIAS2, MMACHC, TSSC4, AEN, GRPEL1, PINX1, SATB1, ZNF484, SP100, HSPA1L, CBX4, FAS, RPUSD1, MXI1, TSKU, XBP1, PAM, TAF5, EPC2, SLC27A4, OSBPL7, TCF12, CHD9, RHBDF2, NR1H3, CYB561D1, UBXN4, GIT1, C2CD5, ABHD16A, RBM15, ATP1B1, CCDC106, AP5M1, YES1, CDNF, ZBED3, KDR, RNASEH1, TAGLN, TENM4, AHCTF1, GTF2I, FBXO34, SPPL2A, RNF144A, TEAD3, NIPAL1, SLC26A2, KMT5C, TASOR2, ANGPTL2, CDK14, NME3, STK35, HSPB8, LRRC8B, ZMYM2, ITFG2, TTC3, CNTFR, THSD4, FBXO48, PIP5K1A, EFCAB7, NAPG, CD164, MRPL4, MED6, CDC42EP4, PIK3CA, RBM4B, FHIP2A, NUS1, SLC25A44, STX7, CEP57L1, HDGF, MTHFD1L, CSPP1, JMJD6, HPN, CYP4X1, HIVEP1, SLC38A4, FLRT2, POU2F1, HEATR5B, NFIX, AKT1, LMF1, ZCCHC8, SLC35E4, DUS3L, CREBL2, DHX32, THEM6, CYB561, MACO1, TMSB10, ZNHIT6, TNRC6B, WIPF2, CLEC2B, KDM7A, ABCE1, RNF121, CNOT12, FASTKD5, SH3BGRL2, MON1B, ZNF597, TMEM9B, CHD1, RNF13, RNPC3, IRAK2, SUPT20H, ADSS1, PPP1R35, IFT57, ZNF121, UBC, FASN, LARP1, FAM131A, PSMD12, TRDMT1, HBEGF, KRIT1, LRP1B, MN1, GALE, FAM117B, FNIP2, KDM5C, ATG101, PTEN, ADNP2, MTCL1, SLC17A5, MBTD1, TBC1D8B, FILIP1, SAP130, MATN2, KBTBD7, ATAD5, MTAP, TGIF1, TUBB, GCLM, ADGRA3, ATOX1, SDC4, NCBP3, CDIPT, UVRAG, BLOC1S5, UCHL1, YPEL2, EED, ANKIB1, AP3M1, PIGA, RNF208, SPATA2, NOL11, ZNF146, PCDHGC3, RECQL5, NUP155, DNAJB9, ZNF710, IDH3A, PWWP2A, AMPD1, RBM33, CAD, SRSF1, SENP8, FAM13C, ARV1, ZNF649, DNAJA1, C4orf54, LRRC3B, PPP2R5B, POLL, SH2B2, SLX4IP, ZNF629, PIK3CB, STX3, ZDHHC8, ZNF655, CTNNBIP1, PCNX3, ZFP64, RAB3IP, ZNF749, NIFK, SETX, DYNLL2, PLIN2, ABCA6, ACVR1C, TFCP2L1, MIER3, GLCCI1, SLC71A1, SEPSECS, PIP5K1B, RFC5, RUSF1, TENM3, FAM110B, TIPARP, ZNF319, TMPPE, NOP58, ABI1, GPAT3, NSF, ZFP14, EGFLAM, ZBTB4, INTS6L, CAMK2N1, MAT2A, CPSF6, KBTBD2, ACP2, ATG14, BUD31, ZNF584, FEM1B, NRIP1, INKA2, CDKN1A, H2AX, C6orf136, DDX17, DUS2, CAT, C9orf72, HS2ST1, TNIP2, ANKZF1, GTPBP2, BDKRB2, CAMK1, CCDC152, DCAF8, INTS7, H1-10, KCTD5, ZNF423, AGER, CDPF1, NUP37, PDE12, RPUSD2, PGAP3, IER5, ZNF703, TNPO1, RBMS3, GP1BA, LCOR, PTPRQ, FSTL3, NCR3LG1, BOC, SUGP1, TESPA1, ETF1, WDR5, ZNF670, DNAJC28, PTAR1, RAB11FIP5, COG3, SRF, HIPK1, CETN3, RNF227, MYLK2, NCKAP5L, CEPT1, NCOA5, CXCL9, SLC25A28, PPARGC1A, TENT5A, DDB2, LYPLA2, NELFCD, MYADM, VPS18, ANGPTL1, RAD54L2, RAB35, DDX56, CASKIN2, TAF7, SLC29A1, PLXNA2, TFE3, ZFPM2, MAP10, MCM8, DCAKD, ATXN7L3, RBBP6, ZNF275, UBALD2, ARHGEF7, IRAG1, MEPCE, ARCN1, DDX52, PITHD1, HHEX, CUL4B, SLC33A2, KDM2B, RPL36A, GDPD1, CAVIN1, CCNC, DNAJC11, WEE1, OGFOD1, ZNF285, OSGIN1, FGF6, ZNF92, GNB1L, IGFBP6, G3BP2, BSCL2, POPDC2, TM9SF3, ZNF280D, HAPSTR1, SLC25A15, CLASP1, MRI1, KIAA1217, MDC1, CDK7, ELL, SYDE2, ACVRL1, UCK2, RO60, PLEKHN1, WDR59, RGMA, LOXL3, SLC3A2, HMG20A, TOPORS, GTPBP4, NR1I3, CLK4, EZH1, BBX, CTBS, ANKRD9, PPRC1, SRRT, USP21, LPGAT1, CTR9, RASA4, AP4B1, SYF2, SCYL2, CSTF2T, PTPN14, NEDD9, ATAD2, FLYWCH1, SIPA1L3, SPRN, OSER1, FAM177A1, FMO3, ZNF747, RAB3A, ELL2, KCNJ11, REV3L, BAZ1A, TUBA8, PHF3, MID1IP1, ZNF768, HES1, SGCG, CEBPA, RELL1, ZDHHC9, NEMP1, ATG4B, ZNF689, DDX55, H3-3B, COA7, HSPBAP1, CLPTM1L, GHR, USP22, ANOS1, WDR48, VIPAS39, DNAJB5, FOXO6, ZNF239, ATP6V0A2, TOM1, SLC36A2, GTF2B, CHSY1, TTC28, ZFAND5, SLC16A7, IRF2BP1, SCARA3, MED9, HAUS2, CLK2, DDX19B, TSC22D1, CDKN1B, CIC, YTHDF3, ZRANB1, LBX1, RBMXL1, TAF8, ST3GAL5, STOX2, EPHA4, MTMR14, SLC40A1, SMAD3, RPAP2, FRK, TTC27, DHX40, ABRAXAS2, HEXA, GTF3C2, EPM2AIP1, ARID5A, PURB, RSRP1, ZC3H10, PDXK, ZNF385D, KIAA0753, LYSMD3, NCOA6, SLC18B1, TRAF7, ADO, MLPH, ZFYVE1, FAM184B, HDAC5, MUL1, CDK2AP2, ZFR, NUPR1, LPL, HMGCLL1, CCDC186, FIBIN, TASOR, SIX1, GPATCH2L, OPA3, RYBP, PLEKHB2, WNT11, FGD6, CLTC, HLA-E, RTL8B, TMF1, JRK, UBE2H, QSOX2, NACC2, IQCC, UHRF2, SEMA4D, STEAP4, JPT2, POLH, LTV1, PRKCH, KCND3, DACT1, RHBDD2, SNN, HSPB3, MAPK1IP1L, CDC42SE2, ZNF805, SELENOP, TXNRD1, RNF170, DYRK2, GRTP1, COQ3, ANO8, MRM2, GPI, ZNF337, CRIPT, ZNF746, STOM, NID2, MIS12, PLD6, GCC1, CHD8, BFAR, ROM1, KLF10, VEGFA, OSGIN2, MINDY1, FOXC1, PDXP, SRSF12, DUSP14, GIMAP2, SPRY2, ARPP21, XYLT2, L3MBTL2, YPEL1, PTGR3, ALG9, NKX3-1, ALG1, PPFIA3, RNF115, SERTAD4, KCNN3, COL10A1, IFRD1, PRELID1, KDM3A, HNRNPAB, NHERF1, CHCHD4, CTIF, ANKRD17, NR4A1, BCOR, USPL1, ATP13A2, GAPVD1, CSF3, GALNT10, ATRN, KCTD20, ZDHHC7, MIDN, ERRFI1, CAPN1, IRF2BPL, DNAJC5, SLN, UBIAD1, FGFRL1, SELENOI, PIM3, EDNRB, PHF2, SLC49A4, AP5B1, CCDC32, C19orf25, KLHL24, KDM6A, IBA57, PKIG, H6PD, MLLT11, NAT9, STK32A, FHIP1B, ID2, NUDT21, FKRP, NDST1, SNPH, ADCYAP1R1, EHD1, ADAT2, TMEM201, PDPK1, SUN2, RAB9A, PCDHGA2, FCHO2, SHISA6, MKLN1, SFMBT1, NUP93, SLC25A5, PCDHGA3, AQR, KCTD7, CYP2U1, ZNF518B, RTN4RL1, PSMG2, GMPPB, USP1, ARHGAP20, KPNA5, TXNDC16, ACTRT3, DLG5, AP1S1, IL10RB, PGAP4, PDGFB, ZNF19, ZNF785, HIRA, ARSJ, SERP1, SNX14, OSGEPL1, IPMK, MT1E, ZFX, PCTP, BMP1, PRR33, SAV1, NOCT, JOSD1, FJX1, BRI3BP, PTPRG, ZNF704, ANKS1A, GATAD2A, PEX26, NUP188, CASZ1, NPR2, CYTH3, SLC16A6, SYNCRIP, ZNF529, SPHK2, BCAR1, TPD52L1, PEAK1, MED13L, TTYH2, RHBDD3, RPGR, FXN, SFXN5, RANBP6, ANAPC10, TCAIM, PPP1R9B, DNASE1, PIGV, WWTR1, PAQR4, RPS6KB1, SMTN, RAPGEF5, SLC43A1, RANBP3, NHLRC2, EFHD1, INSIG2, POFUT1, MARF1, RIMS4, KCTD6, FBRS, GAN, BCR, PLK2, DENND1B, APOLD1, NFIL3, TAOK1, TEX264, NRP1, CEP85, NR2C1, DICER1, MTRR, TRUB1, CDK5, RFX7, ABHD2, BCS1L, ZSWIM8, FGF9, KIAA0040, ZNF251, PPP4R3A, EIF2S3, CRB1, RRAS, ZNF513, MET, POLR1B, LRRC38, SPATS2, MCRS1, INTS15, TRIM45, PALS1, ABCF3, AKAP19, SYS1, EXOG, RNF168, RHBDF1, IL31RA, SLC25A25, DAG1, TMEM184B, STAG2, MACROH2A2, TRIM7, YIPF4, IL1R1, TBC1D15, ZBTB49, CHPF2, TMEM131L, TGS1, ATP6V1A, CPSF4, KIF27, FAM217B, SNAPC1, YRDC, ICAM2, URGCP, ZNF273, PALMD, PLCB3, SPINDOC, INPP5J, KHK, DCAF7, MAPK8, SACS, STIL, DLL4, MAEA, E2F3, FBXO46, WIPI2, BTG1, ARFGAP2, PCGF5, FCSK, SH3D19, C6orf47, MTMR7, ACVR2A, NFE2L2, SGMS1, TRAPPC10, ACSL1, NOS1, PANK4, POLR3F, PIGU, CHIC2, WDR43, DCLK3, TOP1, ZNF140, EDC4, L3MBTL3, CHKA, GNA11, SPRING1, ESYT3, ABL2, SHF, RNF112, FAM53B, FBXO11, TBC1D24, KATNA1, ACTR8, TFIP11, PWWP2B, MAT2B, PARP3, ZNF684, TRIM26, DTNA, LSMEM1, RABEP2, PEF1, DPH5, PIGBOS1, SLC30A2, PERM1, BLOC1S6, NMD3, KRABD5, PAWR, ARMC6, SEC22B, GREM1, HERC3, PRAG1, SLC22A5, ADAMTS7, ASB12, PFKFB2, ATXN1, DHX8, ZSCAN22, AFAP1, RAD21, C18orf32, HMGXB4, MARS2, CDKL5, ETV1, PLEKHG4B, HYOU1, RIPK1, BET1, GM2A, SFXN3, CITED4, HNRNPR, DHRS9, MIA2, CASP3, CCDC85B, ZNF619, GALNT18, CD320, TMEM168, RUNDC1, SF3B6, LYL1, BGN, FBXO42, NMT1, DDR1, SRPRB, TRAF3IP2, SLC12A4, CKAP4, TTF2, CMTM4, TMEM268, CAPRIN1, AMD1, ZNF654, SUV39H2, ATAD1, NUDT18, ZNF562, PLEKHA6, USP54, STARD8, PITPNA, RASGEF1B, TIMCC, TPPP, CDCA7L, TCIM, TXNDC11, PGP, IST1, RUSC2, PGGT1B, LRP11, AGO2, MYLIP, DNAJC12, WDR82, SHMT2, EEIG1, PIP4P1, BNIP2, TIA1, ZNF581, SLC9A8, EFNB2, SEMA7A, FBXO33, UBR5, HSPA4L, ZNF37A, PLPP3, MMP15, TMEM42, TNRC6C, ZBTB40, CDC14A, CSNK1A1, GVQW3, PKP2, ARFGAP3, CYP27A1, UHMK1, ATP10A, RWDD2A, XRN2, TBC1D10B, PTPN1, ABL1, OTUD3, CADM1, ING2, PGM3, DYNLT3, PLD1, ZSCAN26, EIF5, GPAT4, SCAP, BTG2, DNAJC17, CCDC59, TMEM129, TSC22D2, LMNA, ST6GAL1, YPEL3, MTMR8, DGKD, SLC9A9, HSPA13, NEDD1, RUFY1, PRORP, ARHGAP18, IPO7, NAIF1, TLL2, MNAT1, SNED1, ARHGEF40, TRIOBP, P2RY8, CNN1, TECPR2, GGA2, NMNAT1, EDEM2, CYB5D2, ZNF701, ZNF442, SLC16A3, ACTA2, ULK1, LOC124900286, JRKL, PLEKHM3, CBX6, TRIM24, TRAPPC2B, SLC25A19, CCDC18, DNAJB11, LRRC34, ANKMY2, CDK5R1, TPCN1, SLC38A9, PRKG1, HIC1, AFF4, FAM161A, QARS1, RNF40, TRAIP, SREBF1, SRSF9, ARK2N, RECQL4, FBLIM1, CNN3, FBXL20, SAMD13, ZNF844, IP6K2, ZKSCAN7, CDO1, ZNF462, KCND2, ALAS1, P3H4, ZNF614, SAMD1, ADPRM, HNRNPA0, MISP3, ANKRD35, SHISA2, SLC61A1, FOXP2, STARD7, SSH1, MARCHF5, AKAP8L, ZBTB43, FDFT1, TNKS2, ZFYVE16, RBBP4, RRP12, PPP2R1B, ZNF41, SLC9A2, S100PBP, ANKRD33B, ATXN1L, RGMB, YEATS2, CCDC141, PDZD8, SS18L1, STIMATE, EOGT, SEPHS2, GLMP, TERF2, COL13A1, RFWD3, TJP1, NIP7, NEDD4L, VCAM1, GARS1, VPS8, SH2B1, RPL7L1, CASTOR2, SCARB1, APBA1, S1PR1, NUMBL, SRFBP1, TUBB6, SBK1, EDEM1, PTPN18, FEM1C, PROSER1, AMER1, NUDCD2, C12orf76, TMEM134, STX12, KLHL12, HYCC2, GREB1L, RBM8A, SLC26A11, DNAJC16, LRRC41, NDEL1, SURF4, NUFIP2, RND3, TRIM13, DHX15, LRIF1, FARSA, RSPRY1, SLC26A6, YKT6, TRIB1, HEXIM1, EMC8, MADD, MON1A, ZNF623, SAMTOR, ZDHHC5, VAMP1, TMCO4, YTHDF2, FKTN, MRPS6, UGT3A1, FZD5, FAXDC2, GOLGA7B, GTF2H1, KLF8, SLC41A1, WDR1, CYB5R2, GTF3C1, TCTN1, AHDC1, DVL3, FASTKD2, MYNN, NR2C2, ETS2, FRMD8, C17orf75, DSTYK, NIPA1, MGAT2, YPEL5, CHAMP1, RNMT, PCMTD1, SLC5A3, TIMM8A, IGSF21, CCND3, CRCP, SLC12A6, CSRNP2, AZIN1, NLRX1, DEPTOR, MKNK1, SEC61B, ARMC5, IL6ST, TOPBP1, TIMM10B, THRA, HSPA1B, PKDCC, SS18, KIZ, EXTL3, FNDC3B, RNF4, KLHL9, SLC4A4, DTX2, GBA2, PTCD1, PELI1, ZNF778, ADGRD1, ART5, PPP2CB, ZNF700, AGK, GGA3, SOCS5, ATF1, ARB2A, EWSR1, PPP1R3F, ADAR, LRRC37B, C8G, HMBOX1, ZMPSTE24, ASTN2, HEXIM2, SLC15A4, PLAA, ERMAP, TP53INP1, PEX14, USP34, PWP1, HACE1, ING4, KLHL15, POMK, TPPP2, THAP11, SLC27A5, CCDC28A, AIMP2, CPEB2, SULF1, SLC16A1, DDA1, WDR37, PROX1, ENOX2, TNFAIP1, REEP4, CCDC22, SERPINE1, UBE2G1, PRPF18, SMARCD1, ADH1C, MRTFA, CDH4, AUH, ZHX2, CITED2, ITPRIPL1, ARMC8, ADARB1, SRPRA, PITX2, SAYSD1, FAM168A, ARID1A, GPBP1L1, ZNF672, KRABD3, TCP11L2, CNOT8, SLC20A2, BRICD5, UAP1, PROS1, LRRC14, MIGA2, HIC2, INIP, C1orf198, TIMM22, ACOX3, PLXDC1, LCLAT1, ACTR3, RTCB, ABHD15, BMP5, HMCES, MSL2, MEF2C, GNPDA1, CMTR2, ZMYND8, CTNS, CEP120, ANP32A, TRIM68, METTL13, PI4K2B, POMT1, CCNG2, NAPEPLD, VMA22, NR2F6, ROR1, FAM219B, GRWD1, C5orf24, POFUT4, LRRC56, NSD1, TMEM164, PIBF1, LCMT2, STRN4, RBM12B, MAPK7, SHOX2, PGF, EXOC6, TXNDC15, DKK2, ZNF526, ACTR1A, PDGFA, PRPF39, USP46, GORASP1, ERFE, RARA, RBM20, USP27X, TBL2, TIGAR, CDC27, KLC1, GABPB2, DPH1, VSTM4, MAST2, RCAN3, FAM76A, ZNF618, HS6ST1, MARCHF7, BAG3, FBXO32, GK5, RNF217, SCARB2, ADIPOR2, TNPO2, PFKFB1, PDE10A, SYNC, TMEM120B, MEIS2, KAT2A, STIM1, SRSF2, QTRT2, ACSL3
Column: 41467_2020_18412_MOESM6_ESM.xlsx-Fig2a-TRF_unique

Genes (36): ABCC2, SLC27A1, SLC38A4, SLC17A5, SLC38A3, SLC43A1, SLCO2B1, SFXN5, SLC16A6, CTNS, SLC66A1, SLC38A9, SLC16A9, SLC13A4, SLC38A2, SLC16A7, SLC3A2, SLC16A3, SLC26A6, SFXN3, SLC16A1, SLC27A5, SLC46A1, SLC7A6, SLC19A2, SLC16A12, SLC35A4, SLC15A4, SLC36A2, SLC1A5, SLC25A15, SLC25A1, SLC25A30, SLC26A2, SLC36A1, SLC7A5
Column: 41467_2020_18412_MOESM6_ESM.xlsx-Fig7a-feature

Paper: PMC7495469 (part 3 of 3)
